Source: Rummagene, which extracts columns of genes from supplementary tables. Genes are given as human symbols even where the study used another organism, and not in the table's order.

Genes (223): ABRAXAS1, ADAM12, AIRE, AKIRIN1, ALDH1A2, ANGPT4, ANXA2, ARF4, ARG2, ARHGEF16, ATF3, ATP12A, ATP6V0A1, AXL, BBS2, BBS4, BBS7, BCAR1, BCL10, BMP10, BMP2, BMP4, BTRC, C1QA, CA7, CALB2, CBLN1, CCAR2, CCL1, CCL14, CCL22, CDC45, CENPF, CERS2, CFAP20, CHP2, CLEC2D, CRTAM, CX3CL1, CXCL3, DBNDD2, DDR1, DKKL1, DNAJC5, ECHDC2, EEA1, EEF2K, EGLN1, ELP4, ERO1A, FANCM, FEZ1, FFAR3, FZD3, FZD5, GFRAL, GOPC, GOT1, GPR33, GPRASP3, GRIN2A, GRM1, GRM5, HACL1, HADH, HAND1, HAS1, HBA2, HDAC3, HMGB1, HSD17B14, HSD17B4, HSF4, IFNA13, IGLL1, IL12RB1, INPPL1, IRS1, ITGA3, ITPR2, JPH1, KCNV1, KIF1A, KLHL25, KRT17, KRT86, LCK, LGR4, LGR5, MAP3K20, MASTL, MBD3L3, MCHR1, MCM2, MET, METRNL, MICAL2, MIEF1, MMP9, MSL2, MT-ATP8, MTBP, MTM1, MYH9, MYO18B, NBN, NDEL1, NDUFAF2, NEO1, NFATC4, NFE2L1, NFX1, NHLRC3, NIPAL3, NKAP, NLRP2, NODAL, NOS3, NPTX1, NRG1, NRP1, NTRK1, NUDT15, OPRK1, OR2T5, P2RX3, PABPC4, PADI3, PAK3, PAN2, PCSK1N, PDCD5, PDE1B, PDE6C, PDK3, PDP1, PHOX2B, PMM1, PNOC, POLE3, POU1F1, POU4F3, PPIA, PRKCD, PRKCI, PRMT1, PRSS2, PSMC3, PSMD3, PTPN2, PTPRJ, RAB29, RAC2, RAD51D, REEP2, RFX2, RPL13, RPL26, RPS5, RYR2, S100A8, S100A9, SERPINE2, SETSIP, SH2D1A, SH3PXD2B, SIX3, SLC30A10, SLC4A10, SLC6A4, SMAD2, SMAP1, SND1, SOX11, SPTBN2, ST8SIA2, STAR, STARD3NL, STAT3, STEAP4, STX7, SURF4, SYCE1, SYNJ1, SYPL1, TAC1, TAS2R13, TBK1, TCF3, TEK, TERT, TFAP2B, TIMP4, TLR8, TMSB4X, TNFRSF11A, TNFRSF1B, TNFRSF21, TNFSF18, TNRC6A, TPI1, TPR, TRAPPC9, TREM2, TRH, TRIM68, TRUB2, TSPY1, UBAP1L, UBB, UBE2B, UGT1A1, ULK4, VAV1, VPS41, WAS, WLS, WNK3, WNT11, XCR1, XKR6, ZEB2, ZNF35
Column: bt-30-1-98-supple2.xlsx-GO_BP-Unnamed_566

Genes (218): ACADL, ACOXL, AJUBA, ANK2, AP3D1, ATF4, ATP1A1, ATP1A3, ATRX, AVPR1A, BAX, BCL11B, BLTP1, BMP6, BST2, CACNA1A, CACNG5, CALCB, CALR, CALY, CAMK4, CAPN2, CASP2, CAV1, CCK, CCL15, CCL2, CCL23, CCND2, CD274, CD3E, CD40, CDADC1, CDC40, CDK5R1, CERS2, CHRNA9, CSRP3, DECR2, DESI1, DIAPH3, DKK3, DNAI1, DNAJC2, EHD4, EIF2AK1, EVL, FFAR2, FZD3, GDF10, GLE1, GPATCH3, GPR150, GPR27, GRHL2, GRIN2B, GRM4, GRM5, GRM6, GRXCR1, H3C13, HAO2, HAS2, HBB, HDAC9, HES1, HMGB2, HRAS, HSF1, HYDIN, IFNA14, IL15, IL1B, INSIG1, ITFG2, ITGA1, ITGA4, JAK2, JPH3, KAT2B, KCTD17, KEL, KIF3B, KRAS, KRT18, KRT20, KYAT1, LACRT, LCP2, LOC102724197, LRP12, MAD1L1, MAIP1, MBD2, MDFI, MGAT1, MICU3, MMP12, MMP14, MRPS25, MRPS33, MT-CO1, MTBP, MUC1, MYH14, MYLK, NCK1, NDNF, NDRG4, NFE2L1, NFKBIE, NKX3-1, NMUR2, NOS3, NOTCH1, NR1I2, NTN1, NTRK2, OPRM1, OR14I1, P2RX4, PBX1, PCDHB16, PCNP, PDCD4, PDGFRA, PEX5, PHB1, PIP5K1A, PLN, PMM2, POLA1, POLR2D, POU3F2, POU4F3, PPARD, PPAT, PPP3CA, PRCP, PRKACA, PRKD1, PRM3, PROS1, PRSS3, PSMC4, PTPRN2, PYCARD, RAB11B, RAD52, RAF1, RAPGEF2, RBM8A, RBMS3, RGS2, RNASEL, RNF220, ROCK1, RPL15, RPS10, RPS3, RSPO3, RTN4, RYR3, S100A12, S100A9, SCARA3, SELE, SELENON, SEMA3B, SERPINI1, SESN1, SFN, SIGLEC15, SKOR1, SKP1, SLA2, SLC11A2, SLC25A33, SLC25A6, SLC40A1, SLC6A1, SMAD3, SPOCK1, SRC, SRGAP2C, STAT3, STAT5B, SYT1, TACR1, TCF7, TELO2, TESK1, TFAP2B, TFAP4, TLR1, TNF, TNFAIP3, TOP2A, TPT1, TRIB3, TRPM4, TSC1, TSPYL1, TUG1, UBC, UBE2B, UCN, UIMC1, USP13, USP27X, VAV2, VPS11, WDR41, WDR77, WIPF1, WNT16, WRN, ZBTB16
Column: bt-30-1-98-supple2.xlsx-GO_BP-Unnamed_567

Genes (218): ACSBG2, ACTR8, AHI1, ANG, ANK3, ANXA2, APLN, ARHGEF2, ARHGEF5, ARID4B, ARPC5L, ATM, ATP13A3, ATP1A4, ATP2A2, ATP6V1H, ATP7A, BCL6, BIRC2, BMP4, BRD2, BST1, BTRC, C1QB, CACNA1B, CACNA2D2, CACNG4, CAPRIN1, CASP3, CCL16, CCL24, CCL3, CD274, CDC6, CDK5RAP1, CFAP73, CMTM6, CRLS1, DCSTAMP, DCUN1D2, DCXR, DDX18, DLL1, DOT1L, EIF3K, ELOVL2, ESYT3, ETV7, FBXO31, FBXW7, FTO, FXR1, GCM1, GDNF, GGA1, GJA5, GLI3, GMNN, GPLD1, GPSM3, GRB10, GREB1L, GRM5, GRM6, GRM7, GSN, HAND2, HCK, HCLS1, HCN2, HIP1, HMGCL, HSF2, HSPA1A, HTT, IFNA16, IFT140, IKBKG, IL18, IL1R1, INO80, INPP5J, IP6K2, IRS1, ITGA2, ITGA5, JAK3, JPH2, KCTD17, KIF20B, KIF5A, KLHL20, KRT2, KRT39, LAT2, LGMN, LOXL3, LOXL4, LRP12, MAD1L1, MBD3, MCOLN1, MDM2, MGAT2, MMP15, MNDA, MT-CO2, MUC21, MVB12B, MYO1E, NAV2, NCK1, NEUROD1, NFE2L2, NKX6-1, NOTCH1, NR1H2, NR2F2, NRAP, NTRK3, NUDT15, OR2V2, OR5K2, OSM, P2RX5, PACSIN1, PDCD4, PDE3A, PER2, PIK3CA, PIN1, PIP5K1B, PKN1, POLD1, POLR2G, POU3F3, POU5F1, PPP1CC, PPP5C, PRKAA1, PRKCI, PRKCQ, PRKN, PRMT2, PRTN3, PSMC5, PSMD4, PTGR3, PTK2, PTPN6, PTX3, RAB40C, RAD23B, RAG1, RALB, RBMX, RHOU, RND2, RPL17, RPS14, RPS27A, RUVBL1, S100A8, SAA1, SCARA5, SCYL2, SEMG1, SETD2, SIX1, SLC12A9, SLC6A11, SLC6A4, SMAD4, SMC1B, SNAI2, SPP1, SRF, STAB2, STAT5A, STMN1, SYNJ1, SYT4, TFEB, TFPI, TGFB1, TGFB3, THRAP3, TIPE2, TLR2, TNFAIP3, TOMM7, TP53, TP53INP2, TRAF2, TRIM37, TSC2, TSPY3, TTYH1, UBA7, UBAP1L, UBR5, UCHL1, UCK2, UCN2, UFSP2, ULK2, USP21, VAMP2, VCL, WEE2, WNT3A, WNT4, WT1, ZC4H2, ZEB1, ZFP36L2, ZNF148, ZPR1
Column: bt-30-1-98-supple2.xlsx-GO_BP-Unnamed_568

Genes (220): ABHD17C, ACP3, AIMP1, ANXA3, APEX1, APOBEC3G, ARRB2, ARTN, ATP1A2, ATP1B1, ATP5PO, ATP6AP1, AUH, AZU1, BIN1, BIN3, BIRC3, BMP10, BMP6, BMP7, BRAF, BRSK1, BTK, C1QC, CACNA1C, CALCA, CALCR, CALR, CCDC8, CCL17, CCL25, CCL3L1, CCN3, CCNA2, CCNB1, CCNB1IP1, CCND3, CCNF, CEMIP, CHD7, CPEB1, CRACR2A, CXCL1, DDX39B, DEDD, DGKZ, DLL4, DNAJC10, DRG1, EIF6, ESRP2, EVL, FANCI, FBXW7, FEZF2, FOXD3, GCLC, GFRA1, GJA8, GLRX5, GLS, GLS2, GPR34, GPRC5C, GRID2IP, GRM7, GRM8, GSK3B, GSTP1, HCLS1, HDAC1, HEG1, HES3, HMGCR, HP1BP3, HSF1, HSPA8, IDO1, IFNA17, IFNL1, IL2, IL36B, INAVA, ITGA7, ITGAM, ITM2C, JUN, KALRN, KCNH5, KIF14, KIF18A, KIF5C, KRT10, LAMP2, LEP, MAMSTR, MAPK12, MAPK6, MASP1, MBD4, MEN1, MGAT5, MMP19, MOB2, MPL, MRS2, MSH6, MT-CO3, MYB, NDE1, NECAB2, NFKB1, NKAIN3, NODAL, NRCAM, NTN3, NUCLEOLIN, NUP85, OMG, OR10A4, OR2A42, P2RX7, PAF1, PANK2, PDGFA, PDK2, PDK4, PER2, PERP, PGLYRP1, PHPT1, PI4K2B, PIDD1, PIK3CB, PIP4K2B, PLA2G2A, POLD2, PPARA, PPARG, PPM1F, PPP5C, PRKCQ, PSMD5, PTPN11, RAB34, RAD51C, RAG2, RANBP2, RAPGEF1, RBM22, RECQL5, RHOB, RHOD, RNF2, ROR2, RPL18, RPS15, RPS27L, RRAGD, RTEL1, RUNX1, S100A9, SCART1, SCN1B, SEC14L1, SELENON, SEMA3E, SEMA6D, SERPINB4, SESN2, SGIP1, SH3KBP1, SIX3, SLC17A7, SLC38A2, SLC5A6, SLC8A1, SLC9A9, SMAD1, SMARCA2, SNX17, SNX9, SPAG16, SPHK1, STAT5B, STK11, SYS1, SYT5, TBX20, TBX4, TGFB1, TGFB3, THBS1, THOC1, TLR1, TLR3, TNFRSF1B, TOR1AIP1, TOX3, TP53BP2, TRAF6, TRAPPC3, TSHB, TSPY4, TXNDC5, UBE2A, UBE2K, UMPS, UVRAG, VAMP7, VDAC2, VIL1, VTCN1, WFDC1, WNK2, YBX3, YES1, YY1, ZFP36L1, ZP3
Column: bt-30-1-98-supple2.xlsx-GO_BP-Unnamed_569

Genes (220): A4GALT, ABCE1, ADGRB1, ALKAL2, AMIGO3, AMPD3, ANXA3, ARF6, ATP1B2, ATP2A2, BAD, BAG6, BARD1, BBS4, BID, BIRC5, BLNK, BMP5, BRD2, BTC, C1R, CACNA1D, CAMK1, CAPN2, CASP4, CCL18, CCL4, CCNB1, CCNE1, CCNJ, CD14, CD5, CDC25B, CEACAM1, CHRNA10, CHTOP, COPS3, CRLF2, CUL4A, CXCL2, CXCL6, CXCR3, CYBRD1, CYP2W1, DDR2, DDRGK1, DMAC2L, DNAJA1, DRAM1, ERRFI1, GCLM, GDF3, GDPD5, GFRA2, GJB1, GLUD1, GNL3L, GPER1, GPR35, GPR4, GPRC5A, GRID2, GRM8, GSTP1, HCRT, HDAC1, HDGFL3, HES1, HES2, HFE, HHIPL1, HMGB1, HMGCS1, HSF4, HTRA2, HTT, IFNA21, IFT20, IL23A, IL2RA, IL37, ING2, ITGA9, ITGB1, ITGB8, JUNB, KCTD5, KITLG, KLK7, KRT19, KYNU, LAMA5, LAMTOR1, LAMTOR2, LCN12, LEP, LGALS1, LPO, LZTS3, MAML1, MAP2K1, MED1, MET, MKKS, MMRN2, MOV10L1, MPC1, MPL, MRC1, MT-CYB, MUL1, MYC, NDN, NEDD4, NEDD9, NFE2L1, NFKBIA, NFKBID, NONO, NOX1, NR4A2, NR4A3, NRTN, NSFL1C, OAS2, OTUD5, P2RY1, PACSIN1, PCM1, PDK4, PIK3CD, PIPOX, PLA2G6, PLAG1, PLPP3, POLE, PPARD, PPP2R1A, PPP6C, PRDX2, PRKACA, PRKCA, PRKCZ, PSAP, PSMC6, PSMD7, PTAFR, PTBP3, RAN, RAP1A, RAPGEF2, RARA, RIC3, RPL18A, RPS19, RPS6KA6, RPS6KB1, RPSA, RSF1, SAA1, SCN2B, SEMA4C, SEMA6D, SEMG2, SENP1, SKIL, SLC16A1, SLC24A3, SLC25A21, SLC25A5, SLC8A3, SLC8B1, SMAD4, SMAD6, SMARCA4, SNX6, SOCS3, SPHK1, SPTLC3, ST14, ST6GALNAC5, STARD3NL, STAT1, STXBP6, SYK, TAC1, TBXT, TGFB2, TGFBR1, TIMP1, TLR2, TLR4, TLX3, TNFRSF11B, TNFSF18, TNRC6A, TP53, TP73, TRIAP1, TRIM46, TRIM62, TSC1, TSHR, TSPAN14, TSPY8, TUBG2, TUT7, UBE2B, UBE2J1, UBE3B, UNG, USP44, VBP1, VIL1, VPS35, VTN, XCL2, ZAP70, ZP3, ZP4
Column: bt-30-1-98-supple2.xlsx-GO_BP-Unnamed_570

Genes (221): AACS, ACADVL, ACSL5, ACVR1, ACVR2B, AGPAT5, AKIRIN1, AMIGO1, ANGPT1, ANXA1, ANXA4, ANXA5, APPL2, ARID4A, ARK2C, ARRB2, ATM, ATP1A3, ATP1B1, ATP1B3, B3GNT5, BAIAP2L1, BCL10, BIRC2, BMF, BMP10, BMP2, BMP7, C1S, CACNA1E, CACNA1F, CADM3, CAMP, CAPG, CAPN3, CASP6, CCDC66, CCL1, CCL19, CCL5, CD74, CEMIP, CEP78, CHMP1B, CNOT7, COPS7A, CTDSPL2, CUL3, CXCL11, CXCL12, CXCL3, DAPL1, DDR1, DEFA1B, DLL1, DNAJB1, DNAJB2, DNAJC7, DTNBP1, EDEM2, ENPP1, FBXO38, FBXW5, FEZF2, FFAR1, FRAS1, FUZ, GLB1, GLUD2, GMPR2, GNA12, GPR15, GPR173, GPR37, GPRC5A, GRAMD1C, GRN, GRP, GRPR, GTF2H1, HAVCR2, HDAC1, HDAC2, HIF1AN, HIRA, HMGCR, HMOX1, HSPA1L, HTT, ICOS, IFNB1, IL33, IL36A, IL4, INKA2, INS, IST1, ITGAD, ITGB2, JUND, KDM3B, KIF20B, KMT2E, KRT31, LAMB2, LAMP2, LAPTM4B, LFNG, LGALS3, LIN28A, LMO4, LZTFL1, MCM10, MEGF10, MGAT5, MIB1, MIF, MLXIPL, MT-ND4, MTMR2, MYO1C, NANS, NEFL, NF1, NFKBIB, NKD1, NPFF, NR1H2, NRARP, NSG1, NTF3, NUB1, NUMA1, OAS3, OPRPN, OR2T27, OXSR1, P2RY10, P2RY2, P2RY6, PAEP, PARD3, PDE8A, PDGFRA, PEAK1, PELP1, PEX2, PIK3CG, POLE2, PPARD, PPARG, PRKAA1, PRKCD, PROK2, PRPF19, PSEN1, PSMD8, PTEN, PUDP, RAB5A, RAB6A, RANGRF, RAP2B, RB1CC1, RBBP8, RHEX, RHOA, RNF8, ROGDI, RPL14, RPL19, RPL3, RPS23, RPS6KC1, SARS2, SCN5A, SCO1, SDCBP2, SEMA6D, SERPINF2, SH3KBP1, SHMT1, SLC17A6, SLC25A14, SLC6A4, SLC8B1, SMAD7, SMARCD3, SMO, SORT1, SPAG16, STAT3, STC1, SUSD4, SYK, TAC1, TACR2, TAF7L, TCN1, TFRC, TGFBI, TIMP2, TLN1, TLR4, TLR5, TP53BP2, TPD52L1, TRIM46, UBE2D1, USP17L8, USP2, USP40, VCP, VIM, VPS4A, VPS4B, VSIR, VWF, WASF1, WDR74, WIPI2
Column: bt-30-1-98-supple2.xlsx-GO_BP-Unnamed_571

Genes (219): ACER3, ACSM5, ACTG1, ACTN3, ADAM17, ANKRD1, ARID1A, ATOH1, ATP11C, ATP12A, B2M, BCAR1, BLOC1S3, BMP4, BMP7, BMPR1A, BRIP1, BTK, C2, C4B, C5AR2, CACNB3, CALCB, CAPN1, CAPN3, CAPRIN1, CARD10, CBLL1, CCL1, CCL20, CCL3, CCL7, CCNH, CDC50A, CDK1, CDKL5, CELSR1, CEP290, CITED1, CLIC3, CLSPN, CNOT7, CNTN2, CORO1B, CRTAC1, CUL2, CUL7, CXCL5, DNAAF19, E2F8, ELOVL3, ERI1, EZR, FAR1, FOXH1, GFRA3, GIT1, GLI1, GLUL, GNG2, GPER1, GPR157, GPR17, GSK3A, GSTP1, HDAC1, HDAC2, HFE, HGF, HIKESHI, HMOX1, HSF1, HSPA1A, HSPA2, HTT, IFNG, IL26, IL4R, INSIG1, ITGAE, ITGB3, IVD, JRK, JUP, KDM5A, LFNG, LGALS3, LGALS9, LMO4, LMOD2, MAG, MAP3K10, MAPK1, MAPK8, MAPKAPK5, MB, MED1, MINK1, MLNR, MTA1, MTNR1B, MUC13, MYOC, MYOZ1, NCKAP1L, NDEL1, NDFIP2, NEK2, NFIA, NFKBIL1, NKX3-1, NOD2, NOG, NOS1, NOTCH1, NR4A1, NR4A3, NTF4, NTRK3, ODC1, OGDH, OLFM2, OR2T35, ORAI1, P2RY4, PAFAH1B1, PCDH12, PDGFRB, PDPK1, PEX5, PGBD1, PIK3R1, PLXNA1, POLG, PPP2R5B, PRCC, PRKAA2, PRKACB, PRKDC, PROX1, PSMD9, PTEN, PTK7, PTPRC, PYGO1, RABEP1, RAC2, RAD23A, RB1, RECQL, RGCC, RGN, RIF1, ROS1, RPL14, RPL21, RPL4, RPS27, SAA1, SART1, SCN7A, SEC61A1, SELENOT, SEMA3B, SEMA3E, SERP1, SETMAR, SH3GLB1, SHMT2, SLC12A5, SLC25A4, SLC25A6, SLC30A1, SLC4A10, SLC9C1, SLF1, SNAI1, SNAI3, SNAP25, SNX5, SOX4, SPIN2A, SRCIN1, STAT5B, STK39, TAC1, TBL1XR1, TET2, TGFB1, TGFBR1, TIMP3, TMF1, TNFSF15, TNFSF4, TOX3, TP73, TRAF2, TREM2, TRIM72, TRPC7, TUBGCP4, TUT7, TWIST1, UBA6, UBE2D2, UPP1, USP17L7, USP17L8, UXT, VILL, VPS41, VSTM5, WAS, WASL, WFDC10B, XRN1, YOD1, ZC3HC1, ZFAND2A
Column: bt-30-1-98-supple2.xlsx-GO_BP-Unnamed_572

Genes (217): ACO1, ACOD1, ACTR3B, ANGEL2, ANK2, ANKIB1, ANOS1, ANXA4, ANXA5, APAF1, ARF1, ARL6, ARRB1, ASS1, ASXL2, ATP4B, ATXN2, B2M, BABAM2, BHLHE40, BMP5, BMPR1B, BRSK1, BRSK2, C3, CACNA1F, CACNA1H, CALM1, CAMK2B, CAPZA1, CARD10, CASP7, CBFB, CCL14, CCL21, CCL3, CCL3L1, CDC14B, CHMP2A, CHST9, CNOT7, CUL1, DENND2A, DGKI, DNAJA3, DNAJC1, DNAJC10, DOCK4, DOCK5, DPM3, DYNLT1, DYSF, ECSIT, EIF4ENIF1, ELP3, EPPIN, EPX, EXOC1, FBXW7, FGF19, FIGNL1, FOXA1, FTO, FUZ, GH1, GHRL, GLI2, GMPR, GPR171, GPR18, GPR32, GPR39, GPRASP3, GSK3A, GSK3B, GTSE1, H3C15, HDAC2, HECW2, HES5, HEXB, HIPK2, HMGN3, HPS4, HSF2, HSPA1B, HSPA5, IFIH1, IFNW1, IGSF10, IL5, INSL3, ITGAL, ITK, JPH3, KCTD17, KMT2A, LATS1, LDLR, LDLRAP1, LGALS3, LHX3, LIF, LIN28A, LOXL3, MAP1B, MAP3K7, MAP7, MAPK1, MAPK10, MAPK3, MAPKAPK3, MBD3L2B, METTL17, MICAL2, MLLT1, MTERF3, MYO5A, NAP1L2, NEURL1, NEUROD1, NEUROD2, NFATC4, NGFR, NMRK2, NMT1, NOS3, NOTCH3, NOX4, NSMAF, NTRK1, OMG, OPA3, OR4A47, OXSM, P2RY11, PALB2, PARVA, PCNA, PDCD4, PGM2, PHB1, PIK3R2, PLEKHA1, PLXNA2, POLR3K, PPARD, PPIB, PRKCA, PRKCE, PRMT7, PTPRD, PYCARD, RAB1A, RAD21, RAD23B, RBL1, RBM38, RETN, RGCC, RHOB, RHOC, ROR2, RPL22, RPL5, RPS28, RPS6KB1, RRN3, SCN10A, SEMA6A, SERPINE1, SFN, SGSM3, SKAP1, SLC35C1, SLC7A7, SLIT1, SMPD3, SMURF1, SNCA, SNX6, SOCS7, SOX9, SPSB3, STAT3, STK11, SUFU, TACR1, TACSTD2, TAF5L, TGFBR2, TH, TIMM50, TIMP4, TMOD1, TNF, TPR, TRAF6, TRAPPC3, TRPC3, TRPM4, TXN, UBE2D3, UBQLN1, UFM1, UPF1, UROS, USP17L7, VASH2, WEE1, WNT1, WNT3, WNT3A, XCL1, XRN1, ZEB2, ZFP36L2
Column: bt-30-1-98-supple2.xlsx-GO_BP-Unnamed_573

Genes (218): ABCC8, ABO, ADGRB2, ANK3, ARK2C, ATAD1, ATP13A1, ATP1A4, ATXN2, AVP, AVPR1A, AXL, BCL2, BLM, BMP15, BMPR2, BNC2, BOD1, CACNA1G, CACNA1S, CACYBP, CALCR, CAPZA2, CARD9, CATSPERB, CCL18, CCL22, CCL5, CCNE1, CD14, CD1D, CD22, CD274, CEACAM1, CEP78, CLTRN, COG3, COXFA4, CPPED1, CTR9, CUBN, CUL4B, CX3CL1, CYP39A1, CYTL1, DBNL, DDR2, DDX4, DEFB104B, DOK5, DYNC1LI1, DYSF, EEF2K, EOMES, FEZF1, FOXA2, GAB2, GATB, GCLC, GGNBP2, GH2, GLI3, GNMT, GNPAT, GPI, GPR20, GRHL2, GRIN1, GSK3B, HDAC9, HFE, HNRNPD, HSD3B7, HSF4, HSP90AB1, HSP90B1, HTRA2, HUS1, IFT122, IFT54, IFT88, IGBP1, IL33, IL6, INPP5J, ITGAM, ITM2C, JAK2, KCNE1, KCNIP3, KIF20B, KRT84, KRTAP4-11, LARS1, LDLR, LEPROT, LHX1, LIMK1, LRRC7, MADD, MAP2, MAPK11, MAPK3, MBTD1, MDM2, MED12, MEX3D, MLLT6, MMP9, MRPL14, MSN, MSRB1, MSX1, MTMR8, NAV3, NCKAP1L, NEUROD2, NEUROG1, NFE2L2, NKX6-1, NOL12, NOP53, NOS1, NPAS1, NPY, NR2E1, NR4A3, NTRK2, NUBP1, ODAM, OPA1, OPRK1, OR13C9, OR4C45, PAK1, PCARE, PDCD4, PDGFRB, PDX1, PHF1, PI4K2A, PKD2, PLXNB1, POR, PPP1R9B, PPP3CA, PSMA1, PSMA2, PSMD10, PTEN, PTPRF, PVRIG, PZP, RAB23, RAB8B, RAG1, RALB, RAN, RBL2, RELN, REV3L, RGN, RHOH, RIOK2, RPL23A, SBF1, SCNN1A, SERPING1, SFRP1, SH3PXD2B, SLA2, SLC7A6, SLIT3, SNCG, SOCS7, SOX15, SOX2, SPG11, SPINK14, STXBP1, TARBP2, TAX1BP3, TBX1, TBXA2R, TCAP, TEK, TFRC, TGFBR3, THY1, TICRR, TIMM29, TMOD2, TMSB4X, TMX3, TNFAIP3, TNFSF13, TNKS, TOLLIP, TPGS1, TRAF2, TRIM36, TRIO, TTN, TTYH1, UBE2A, UBE2E1, UBE2G2, UBE2I, UBE2W, UBQLN1, VCP, VPREB3, VPS4A, WASHC3, WNT10A, WNT5A, XIAP, XPO1
Column: bt-30-1-98-supple2.xlsx-GO_BP-Unnamed_574

Genes (220): ABCA12, ACSS1, ACTL6A, AGO2, AHI1, ALKAL1, AMHR2, ANGPT1, ANXA5, APEX2, APOBEC1, ARFIP1, ASGR1, ATXN3L, AXL, AZI2, BARX1, BCL2L1, BICD1, BIRC5, BMP10, BMP6, BMPR2, BSG, CACNA2D1, CACNG7, CAPZB, CBLN1, CCL14, CCL19, CCL23, CCL7, CCND1, CD2, CD244, CDHR2, CERKL, CFAP69, CHPF2, CLEC6A, CNOT9, CRB2, CRISPLD2, CUBN, CUL4A, CXCL17, CYBRD1, DDIT4, DDX39B, DHX58, DNAJA3, ESPL1, FCHSD1, FXYD2, FZD1, GLO1, GMNN, GNA12, GOLGA2, GPLD1, GPR33, GRHL2, GRIA1, GRM5, GRXCR1, GUCA1A, GYPA, GZMB, HAUS7, HEXB, HGF, HHEX, HIPK2, HMGA2, HNF4A, HNRNPL, HSPA5, HUS1, IFNL1, IFT140, IGF1, IL20, IL7R, IMPACT, ING4, INPP5K, IRAK1, ITGAV, JCAD, JPH2, JUN, KCNIP2, KLHL22, KLK6, LACRT, LHX3, LIF, LIPC, LMNA, MAD2L1, MAGEF1, MAP1S, MAP6, MAPK10, MECP2, MNAT1, MRPL23, MRPS26, MRS2, MST1R, MSX2, MYO18A, NBN, NCOA4, NEDD4, NENF, NEUROG1, NF2, NFIB, NGFR, NHERF1, NLGN2, NLRP12, NME1, NOS2, NPAT, NRROS, NTRK3, OPA1, OPCML, OPN1MW2, OPRM1, OR13D1, OR5H14, PDPR, PEBP1, PELI1, PGAM1, PHF2, PHOX2B, PILRB, PKMYT1, PKN1, PLA2G1B, PLPPR4, PLXNB3, PPIA, PPP3CB, PPT1, PRKAA1, PRKAG2, PRKCA, PRKCE, PRSS12, PSAP, PSMA2, PSMA5, PTGER4, PTGS2, PTPRM, RAB14, RAG2, RANBP2, REG3A, RFC1, RHOT1, RIPOR2, RMI1, RND2, RND3, RNF216, RPL7, SCGB3A1, SCNN1B, SDC1, SETD2, SF3A2, SFRP2, SLC13A2, SLC25A33, SMAD3, SMARCA1, SOX4, SOX9, SPAST, SPATA6, STX7, SULT1C4, SYT4, TAF9B, TGFA, TGFB1, THBS1, TIPIN, TLR4, TMCO1, TMF1, TMOD2, TNF, TNFRSF14, TNFRSF1A, TNFSF11, TRAF3, TRAF6, TRIM68, UBE2B, UBE2G1, UBE2L3, UBE2N, UCK1, USP14, USP17L24, VDR, VIPAS39, WNT7A, WWOX, XRCC1, XRCC2, ZEB1, ZNF703
Column: bt-30-1-98-supple2.xlsx-GO_BP-Unnamed_575

Genes (220): ABR, ACACA, ACVR1B, AGAP9, AIFM1, ALX1, AMBRA1, AP1AR, APOBEC1, APOE, ARFGAP2, ARHGAP35, ARHGAP44, ARRB2, ASGR2, ASH1L, ATAD3B, ATP11C, ATP1B1, ATP2A1, ATP6AP1, ATP8A2, AVP, BBS7, BCL2, BCOR, BIN1, BMP7, BRCA1, BTK, CACNB1, CASQ2, CCL18, CCL19, CCL21, CCL24, CCL8, CD200, CD27, CD3E, CHMP2A, CLEC3B, CLTRN, COQ2, CPVL, CRIPTO, CSRP3, CUL3, CXCL12, CXCR1, DGAT2, EGLN1, EHD3, EIF4A3, EMC10, ENHO, ENPP7, ERAP1, FBXW7, FEZF1, FFAR1, FYRD1, FZD7, GDF5, GGNBP2, GHR, GJC2, GNAI1, GOT1, GPR18, GPR52, GRIA2, GRM6, GSAP, GUCA1B, GYPB, GZMM, HDAC4, HIC1, HNMT, HPN, HTR1A, IFNK, IFT172, IFT56, IL32, IRAK2, ITGAX, KATNAL2, KCMF1, KCNIP1, KCNT1, KCTD21, KDM3A, L1CAM, LAMTOR3, LIAT1, LRRC18, LTA, MAP2K1, MAPT, MEF2A, MOAP1, MOB2, MRNIP, MRPS24, MT1X, MTHFD1, MUL1, MYADM, NCK1, NECAB2, NFATC1, NFATC2, NGFR, NME2, NME5, NOS3, NR4A2, NTN3, NUBPL, OPHN1, OR5H15, OTX2, P2RX7, PAK2, PAM, PCYOX1, PDGFC, PDGFD, PENK, PEX5L, PI4K2A, PIAS2, PILRA, PLA2G2A, PLA2G2E, PLK1, PNPLA1, POU4F1, POU4F2, PRDM1, PRIM1, PRKCB, PRKCD, PRKN, PSEN1, PSMD11, PTN, PTPRS, RAB11FIP3, RABEP1, RAF1, RANBP2, RANGAP1, RBM20, RET, RFC2, RGS7BP, RHOG, RIPK2, RPL24, RPL7A, RPS27L, RPS6KA4, RPS6KA6, RUNX2, SAR1A, SCNN1G, SDC1, SERP1, SERTAD1, SFTPD, SLC16A6, SLC24A3, SLC35F6, SLC8B1, SMAD4, SMPD3, SNAI2, SNX3, SOX11, SOX8, ST7L, SYTL4, TAL1, TGFB1, THBS2, TIGD5, TIMP2, TMBIM4, TMEM108, TMEM38B, TNC, TNFAIP3, TNFRSF1B, TNIP2, TNNC2, TNR, TRAF6, TRH, TRIM23, TRIM27, TRPM4, TUBG2, TULP1, TYROBP, UBE2E1, UBE2G2, UBE2S, UBE2V1, UBE3A, USP6, VAMP7, VWC2, WNT10B, WWC2, XBP1, XRCC3, ZC3H12A
Column: bt-30-1-98-supple2.xlsx-GO_BP-Unnamed_576

Genes (221): ADGRE2, ADIPOR2, AGRN, AIM2, ALKAL1, AMIGO1, ANXA1, APOB, ARHGAP9, ARNT, ARRB2, ATP1B2, ATP5F1A, ATP5IF1, AVPR1A, B2M, BAG6, BCL2L2, BCL9L, BMPR2, BRCA2, C21orf91, C3, C3AR1, CACNB2, CALM2, CASP3, CASR, CCL11, CCL21, CCL24, CCL25, CCR2, CCT3, CD151, CDC42, CFAP410, CFP, CHORDC1, CLDN1, CNOT11, COL21A1, CRIPTO3, CRLF2, CUL1, CXCR2, DALRD3, DCHS1, DEFB104B, DMRTC2, EHD3, EIF2AK2, ENHO, EOMES, EPPK1, EQTN, ERLEC1, EXOSC4, FADD, FBXO38, FFAR3, FOSL1, FOXJ2, FOXL2, FURIN, GAS6, GDF6, GID8, GNAI2, GOT2, GPR157, GPR35, GPS2, GREB1L, GRIA3, GRIN1, GRIPAP1, GRM7, GUCY1A1, HAP1, HES6, HGF, HIF1A, HINT2, HIP1R, HMGB2, HNRNPD, HOOK3, HPX, HSD17B7, HTR1B, HTRA2, IFT74, IGF2, IL25, IL33R, IRF1, IRF8, ITGB1, KARS1, KNTC1, LAMA5, LATS1, LNPEP, LPAR4, LRP2, MACO1, MAP2K1, MARVELD3, MBD3, MBP, MDFIC, MEF2C, MMADHC, MNX1, MRPL39, MRPS15, MT2A, MTHFR, MYPOP, NAF1, NCAPG2, NDUFA13, NEB, NEFL, NFATC2, NFE2L2, NKX2-2, NOG, NOP53, NOS2, NOTCH1, NPPA, NR4A2, OLFM2, OR4F29, OR5K3, OTX2, PAK3, PAX2, PBK, PCNT, PDCD5, PIP4P2, PKN3, PLA2G10, PLA2G5, POU4F2, PPARD, PPID, PRCP, PRDX2, PREX2, PRKAA2, PRKN, PRPF19, PSMA3, PSMB1, PSMD12, PTRH2, PVR, PYCARD, RAB39A, RAB6B, RAG1, RANGAP1, RAP1A, RDX, REPS1, RFC3, RNF121, RPL26, RPL8, SCEL, SCN3B, SCO1, SDC4, SELENOS, SEMA6D, SETMAR, SIX4, SLC16A5, SLC39A10, SMAD7, SMARCA2, SMO, SOCS1, SOX15, SPEF2, STIM2, TAL1, TBX1, THBS1, THBS4, TLR2, TMEM102, TMPRSS12, TMTC1, TNF, TNFAIP1, TNFRSF1B, TRIM27, TRPM5, TTLL13, TUBGCP4, UBA52, UBE2H, UBE2N, UBE2S, UBE2V2, UCP1, USP2, VENTX, VSX1, VWC2L, XBP1, XDH, XRCC5, ZBTB21, ZEB2, ZFYVE19
Column: bt-30-1-98-supple2.xlsx-GO_BP-Unnamed_577

Genes (221): ABHD1, ADAMTS12, ADGRB3, AFAP1L2, AGRN, AIF1L, AKAP8L, ANXA6, ARK2C, ATAT1, ATM, ATOX1, ATP2A2, ATRX, B3GNT5, BCAS3, BMP10, BNIP3, BRSK1, C4A, CACNB3, CALM1, CALR, CARD18, CAVIN1, CCL1, CCL13, CCN4, CCP110, CD28, CD4, CDON, CECR2, CHMP1A, CHRD, CNBP, CNOT9, CNTN2, CRLF1, CROT, CXCL6, DARS2, DGKD, DMRTA1, DPP10, DRC4, DYNC2LI1, EIF2AK4, FASTKD4, FZD1, GALNTL6, GLI1, GNG3, GNMT, GPC1, GRIA4, GRIN2A, GUCY1B1, GUCY2F, GYPC, HCK, HGF, HGS, HIF1A, HIP1R, HLA-E, HMGB1, HMGCS1, HNRNPL, HRAS, HTR2A, ICAM1, IGF2R, IL10, IL26, IRF3, ITGB2, JADE1, KCNIP2, KLF11, KLHL20, L1CAM, LDLRAD4, LEP, LMO3, LRP1, LRP4, LRTM1, LTF, MAFB, MAGT1, MAP2K2, MAP4K4, MAVS, MBL2, MCF2, MEF2D, MKS1, MLIP, MRPS11, MRPS7, MT3, MTIF2, MTMR8, MYBPC1, NANOS2, NDEL1, NDFIP1, NECTIN1, NFIA, NGF, NIPAL3, NKX3-1, NLRX1, NMB, NOD2, NOG, NOS3, NPHP1, NRBF2, NRXN3, NSMCE2, OBSCN, OR5K4, P2RX4, P2RY8, PAFAH1B1, PANK2, PAWR, PAX6, PCSK6, PDCD1LG2, PDE5A, PDHA1, PDK4, PEF1, PEX7, PFKFB1, PLAGL2, PLXNA3, PML, POLR2D, PPARA, PPP1CC, PPP2R2A, PRF1, PRIM2, PRKAB1, PRKD1, PRKX, PSMA4, PSMB7, PSMD13, RAPGEF1, RB1, RBBP6, RFC4, RFX2, RGS18, RGS2, RNF186, RPL27, RPL9, RSPO1, SDCBP, SEMA3G, SEMA4C, SERPINB9, SFPQ, SHISA7, SIAH3, SIX6, SLAMF1, SLC12A5, SLC16A4, SLC25A5, SLC27A1, SMAD6, SMO, SP2, SPIRE1, SPOCK2, SPP1, SRCIN1, SSTR5, STK39, STMN1, SULT1B1, TBK1, TBX21, TEK, TFAP2B, TFAP2E, THY1, TIA1, TLR4, TNFRSF11A, TNFRSF1B, TNNC1, TP53BP1, TRAF6, TREM2, TRIM41, TRIM46, TRPM4, TSG101, UBA52, UBA6, UBB, UBE2I, UCN, UCP2, UPF1, USP1, USP10, USP17L1, USP50, XCL1, YWHAZ, ZNF207, ZNF740
Column: bt-30-1-98-supple2.xlsx-GO_BP-Unnamed_578

Genes (223): ABL2, ACAT1, AIMP1, ANAPC2, ANXA1, ANXA3, APPL2, ARAP3, ARHGAP4, ARHGDIA, ARID5B, ARL5A, ASAP1, ASPH, ATP1A1, ATP1B3, ATP2B1, ATP6V1A, BAK1, C4B, C5, CACNB4, CACNG8, CAD, CAMK2B, CARMIL1, CCL14, CCL3, CCNB2, CD274, CD276, CD34, CD46, CD5, CERS2, CFAP43, CHMP2A, CHST11, CKAP5, CNOT12, CTC1, CTNNBL1, CUBN, CX3CL1, CXCR5, DEFB106B, DNALI1, DOC2B, DRG1, DYSF, EIF2AK3, ERBIN, ESPN, FBXL22, FBXL8, FZD4, GALNT11, GCLC, GMFB, GML, GPLD1, GPR4, GPR42, GPRASP3, GRID1, GRID2, GRIN2B, GRP, HCN3, HECW2, HERC5, HGF, HIP1, HLA-F, HOXA2, HTR2B, ID2, IFT25, IFT56, IGFBP2, IL10RB, IL18RAP, IQSEC1, IRF4, IRF8, ITGB3, KDM6A, LAMTOR1, LDB1, LRP1, LRP2, LRP6, LYN, MAGT1, MAP2K3, MAPKAPK2, MECP2, MED12, MEIS1, MESP1, MFHAS1, MICALL1, MINK1, MMS19, MRNIP, MRPS9, MTAP, MTMR4, MYBPC2, MYCN, NCOA1, NDUFAF1, NECTIN2, NFATC3, NGFR, NIT2, NLRP14, NODAL, NPM1, NPY2R, NR4A1, NRG1, NRXN1, OBP2B, OMG, ONECUT1, OR6C65, ORC2, P2RY6, PAX2, PDHA2, PDP1, PDPK1, PELO, PID1, PIGO, PIK3C3, PILRB, PKDCC, PLIN5, POLR2G, PPARD, PPM1A, PPP1R9B, PPP3CA, PRAM1, PRDM14, PRG2, PRKAA1, PRKAB2, PRKACA, PRKCE, PRKCZ, PRMT1, PSMA5, PSME1, RAB30, RB1, RBMS3, RFC5, RFPL1, RGMA, RGS2, RGS3, RPL10, RPL30, SCARA5, SELE, SELENON, SEMA4C, SEMA5A, SENP2, SERPINF2, SGSM3, SGTB, SH2D6, SHISA9, SKOR1, SLC11A1, SLC16A3, SLC27A1, SLC39A5, SMAD7, SOD1, SOD2, SOS1, SP3, SPTBN1, SPX, STOML2, TBC1D10C, TBCD, TBX5, TENM2, TFR2, TGFB1, TIAL1, TIE1, TNFAIP6, TNKS, TNNI1, TNP1, TOMM22, TPD52, TRPM7, UBB, UBC, UBE2L3, UCP3, UFSP2, UGT1A1, USP8, VANGL1, VEGFA, VIT, VTCN1, WNT4, WWC2, XCL1, XPO5, YWHAH, ZFP36, ZFP36L1
Column: bt-30-1-98-supple2.xlsx-GO_BP-Unnamed_579

Genes (222): ALMS1, AMBRA1, AMIGO1, ANG, ANGPT1, APOL1, ARF1, ARHGAP35, ARRB1, ATG5, ATP1A2, ATP2A3, ATP6V1B1, AVPR1A, AVPR2, B3GAT3, BCL6, BIN1, BMF, BPNT2, BTNL8, C4BPA, C5AR1, CACHD1, CACNG1, CACNG7, CALM3, CAMK2A, CCL15, CCL5, CCNE2, CD6, CDC14B, CDC50A, CENPK, CER1, CFH, CTDP1, CX3CL1, DDR1, DEFB105B, DHDH, DOC2A, ELOVL6, EXOSC10, EZR, FBXL19, FFAR1, FFAR2, FGF22, FIGNL1, FOXA1, GHRL, GLE1, GNAI2, GPR27, GREM2, GRID2, GSK3A, H3-3A, HES1, HIF1A, HILPDA, HK2, HLA-F, HLA-G, HPCA, HVCN1, ID1, ID4, IL12A, IL18R1, INO80E, IRF7, IST1, ITGB1BP1, ITGB4, ITM2C, JAM2, JAM3, KCNQ1, KCNT1, KDM5A, KIT, KLHL12, KREMEN1, LAMA1, LAMA2, LANCL2, LATS1, LCP1, LGALS9, LHX3, LIME1, LRP12, LRP2, LRP4, LRP5, LRRC8A, LSM3, MAGEA2, MAP2K5, MAP3K3, MAPK1, MAPK7, MAPK8IP1, MCOLN1, MED1, MEF2C, MGARP, MINK1, MKKS, MRPS21, MRPS6, MST1R, MSX1, MTA1, MTHFR, MTMR2, MYADM, MYBPC3, MYD88, NCOA4, NDFIP1, NEK2, NFATC4, NLGN2, NME1, NOP53, NOS3, NPPA, NR1H2, NRXN2, NT5C1B, NTRK2, NUSAP1, OBP2A, OBSCN, OPA1, OR6C68, OVOL1, OXSR1, PAK1, PANK2, PARP6, PAX4, PBX1, PDHB, PEA15, PFN1, PHIP, PIK3CD, PINX1, PKIA, PLCE1, PLEKHA8, PLSCR2, PLXNB1, POMK, PPARD, PPAT, PPP1R9A, PPP3CC, PRKACA, PROX2, PSMA6, PSMC2, PSME2, PSRC1, PTPN14, RBMX, RGS4, RHEB, RLF, RNLS, RPL11, RPL27A, SASH3, SCEL, SDCBP, SEMA6D, SETD3, SFRP2, SH2D1A, SLC25A6, SLC39A8, SLC6A5, SMAP2, SNAI2, SOCS7, SOX1, SOX2, SOX4, SP100, SPG11, SRC, SUFU, TBX6, TEK, TGFB1, TGFB1I1, TIAM1, TLR3, TLX2, TMEM119, TNC, TNFRSF1B, TNNI2, TNP2, TRAF6, TRAPPC12, TRIB2, TTN, TYROBP, UBC, UBE2V2, UCP2, USP47, UTY, VPS11, ZFP36L2, ZNF207
Column: bt-30-1-98-supple2.xlsx-GO_BP-Unnamed_580

Genes (223): ACACA, ACTB, ACTN4, ADI1, ALKAL2, ALKBH1, ANKRD27, ANXA2, AP4M1, APAF1, ARHGAP6, ARID1A, ATP1A3, ATP2A2, ATP6V0A4, AURKA, AVP, BCL2, BCL6, BIRC2, BMAL1, BRWD1, C3, C4BPB, CALR, CAMK1D, CCDC40, CCL19, CCL7, CD207, CD36, CD84, CDC14A, CDKL3, CEMIP, CFAP43, CHD7, CHID1, CLN6, CNOT8, CNOT9, CNPPD1, CPSF3, CRLS1, CSRP3, CTDP1, CTSA, CUL7, CXCL12, CYSTM1, DCTPP1, DEFA1B, DHRS7, DLG5, DNAJC15, DNAJC30, DPY19L2, DUOX2, DUSP21, ENHO, FBXO48, FGFBP1, FOXL2, FOXP2, FOXP3, GCLM, GLRX2, GNAI3, GNAQ, GPAT3, GPATCH3, GPR17, GRK4, GSK3A, GUCY2D, H3-3B, HES3, HFE, HK1, HLA-G, HLX, HMSD, HNRNPM, HOXA2, HOXD13, HTRA2, HYAL1, ID2, IL12B, IMPACT, IRS4, ISL1, ITGB5, ITSN2, KATNAL1, KIF26B, KIF9, KIT, KL, KLF4, KPNB1, LATS1, LHX1, LRP2, LRP6, LTA4H, MAGEA3, MAGED1, MAP2K6, MAP3K1, MAP3K3, MAPK1, MAPK3, MBD2, MEOX2, METTL3, MRPS2, MRPS5, MSH6, MSX2, MTCP1, MTG1, MUC1, MYDGF, MYF5, NCOA4, NDC1, NEUROG1, NFE2L1, NME2, NOTCH1, NR2E1, NRG1, NTRK3, OPHN1, P2RY8, PA2G4, PGF, PHEX, PID1, PIK3CG, PIP5K1A, PLSCR3, PMAIP1, POR, PPAT, PPT1, PRKCD, PRKCI, PSMA7, PSMC3, PTEN, PTK2, PTPN3, PTPRB, RABGEF1, RAD21L1, RAE1, RDX, REM1, RHOD, RIPK1, RNASE10, RNASEL, RND2, RNF2, RPL12, RPL28, SELENOK, SEMA3B, SEMG1, SERPINF1, SF3A2, SHC1, SLC11A2, SLC16A7, SLF2, SLMAP, SMPD4, SOX2, SOX4, SOX9, SPINK14, SPINK6, SPIRE2, SRI, STIM2, STING1, STON2, SYT7, TBC1D15, TBX3, TEKT2, TGFB2, TGM2, THY1, TIE1, TINAGL1, TMEM176B, TNIP3, TNKS2, TNNI3, TOX3, TP53BP1, TRHDE, TRIM46, TSC1, TSLIG3B, TSPAN17, TUBA1A, TWIST1, UBE2B, UBE3A, UBL5, UCN, UQCC2, USF1, VAV1, VEGFA, VKORC1, VRK3, WAS, XRN1
Column: bt-30-1-98-supple2.xlsx-GO_BP-Unnamed_581

Genes (216): ACTG1, ADAM9, ADIPOQ, AGGF1, AGRN, AIFM1, ANAPC2, APBB1, APC, APOBEC3G, ARF6, ARHGDIA, ATF4, ATP12A, ATP2B1, ATP6AP1, ATP6V1B2, AUNIP, AURKC, AVP, AVPI1, AVPR2, BANK1, BCL10, BCL2, BMAL1, BRD2, BTRC, C1QL4, C3, C5, CACNA2D2, CALM1, CALM2, CALR, CAMK2D, CAND1, CAPZB, CASQ1, CBR4, CCDC88A, CCL21, CCL8, CD38, CD99, CDK1, CDK16, CDK5R1, CEP72, CNOT6, CUL3, DHX29, DLL1, DNAJC27, DPP10, DUOX2, ELL3, EML4, EOMES, EXOC4, FA2H, FAM170A, FBXO4, FCN3, FFAR2, FRMPD3, FSCN3, GLI1, GNB1, GNG3, GPATCH3, GPSM3, GRK5, GRN, GSK3B, HCK, HIF1A, HK2, HMGB1, HMGB2, HNF4A, HPGDS, HSF1, ID3, IFT57, IL12RB1, ITGA2, ITGB6, KCNAB1, KLK9, KMT2D, LAMB1, LGI1, LIF, LMF1, LOC102724197, LOXL4, LRPAP1, LRSAM1, LUM, MAP1A, MAP2K5, MAP2K7, MAPK3, MAPK4, MDFIC, MEIOC, MEOX2, MFGE8, MFHAS1, MIS18A, MRPL41, MT3, MUC1, MX1, MYF6, NANOS2, NDEL1, NEUROG3, NF2, NFE2L2, NMT1, NOS1, NOTCH3, NOX4, NPPC, NPTN, NR4A2, OFD1, OGT, OPA3, OSTM1, OTX2, PABPC1L, PAK2, PCK1, PCSK4, PDK4, PGR, PIGV, PIH1D1, PLA2G1B, PLA2G2E, PLA2G6, PLSCR4, POLR3D, POU4F1, PPARG, PRDM15, PRKAA1, PRKAG1, PRKCZ, PRTN3, PSMB1, PTEN, PTPN6, PTPRM, PYCARD, RAB17, RAB7A, RAC1, RBM15, RBMX, RCN3, RELA, RENBP, RIPOR1, RPH3AL, RPL13, RPL23, RPL29, RTN4, SBDS, SEMG2, SFRP4, SGSM3, SLC29A2, SLC33A1, SMAD3, SOX11, SOX3, SOX9, SPI1, SREBF1, SUMO1, SYT3, SYVN1, TET2, TGFB3, THBS1, THNSL2, THOC5, TIAM1, TIPE3, TLX3, TM7SF3, TMEM67, TNFAIP2, TNFSF4, TNNT1, TRAF2, TRIP12, USP1, VAV2, VDAC1, VDR, VPS18, VPS29, VPS35L, VRK1, WFS1, YOD1, ZBTB7B, ZMAT3, ZNF830, ZRANB1
Column: bt-30-1-98-supple2.xlsx-GO_BP-Unnamed_582

Genes (214): AAMDC, ACACB, ACAT2, ACSS1, ACTR10, ADGRE2, ADIPOR2, AGK, AHNAK, AKIRIN2, ALDH1A2, ANK2, APBB2, ARG1, ARHGDIB, ARR3, ARRB1, ARRB2, ASCL1, ATP1A4, ATP2B4, ATP6V0C, ATP6V1B1, BAG5, BAX, BEST1, BIRC3, BIRC6, BOK, BRAF, C1QBP, C3AR1, CAMK2B, CAV1, CCDC39, CCL11, CCL23, CCR2, CCT6A, CD9, CECR2, CGB7, CHRNA6, CXCL17, CYP26B1, DCLRE1C, DERL3, DMAP1, DOCK8, DPP10, ECHDC2, EEF2K, EIF2AK2, EIF3K, ENPP1, EPC1, FGF23, FOSL1, FOXL2, FSD1, FZD1, GATC, GHDC, GLDC, GLI2, GLI3, GNG12, GNGT1, GOLGA2, GPER1, GPR18, GPSM3, GRK6, GRM1, GSTM2, H1-7, HAMP, HCLS1, HCN3, HK3, HMGB2, HMGCR, HNF4G, HOMER2, HOOK3, HP, HSD17B8, ID4, IL13, IL20RA, IL25, INTS13, ITGAM, ITGB7, KIF2B, KLHL22, LAMB2, LEFTY2, LIG4, LTBP1, LUM, MACROH2A2, MAMSTR, MAP1LC3B2, MAPK6, MAPT, MCUB, MED1, MEGF10, MELTF, MFSD2A, MICB, MNX1, MRPL40, MRTO4, MTDH, MTNR1B, MTRF1L, MUC5B, MUSK, MX2, MYH3, NCBP1, NFE2L1, NFIB, NOD2, NOS1, NOTCH4, NOX1, NPC1, NR4A3, NSD2, NSF, ODF2L, P2RX7, P2RY12, PABPC1L, PAK3, PARP11, PCK2, PCM1, PIGG, PLA2G10, PLCG2, POLE3, POU4F2, PPP2CA, PRKACA, PRKN, PRKX, PROK2, PSMB2, PSMD1, RAB17, RAB23, RAC2, RAX, RDX, RIPK2, RND2, RNF111, RNF149, RNF31, RNF5, ROCK2, ROPN1, RPA1, RPL15, RPL23, RPL31, RUNX3, S1PR2, SEC14L1, SERPINE1, SFXN3, SH3KBP1, SIGLEC10, SIX4, SLC11A2, SLC27A1, SLC27A6, SLC4A10, SLFN11, SLX1B, SMURF1, SOBP, SOD1, SOX10, SREBF1, STK24, STXBP5L, SVIL, TAOK3, TBX21, TENM3, TFDP3, TIMP1, TMEM119, TMEM88, TNFAIP3, TNFRSF4, TNFSF4, TNNT2, TRAF3, TRIM27, TRIM36, TSC1, UCHL1, VCP, VDAC3, VPS35, WNT1, XPR1, ZEB1
Column: bt-30-1-98-supple2.xlsx-GO_BP-Unnamed_583

Paper: PMC8724844 (part 109 of 138)
